Paper: PMC6778410
Source: Rummagene, which extracts columns of genes from supplementary tables. Genes are given as human symbols even where the study used another organism, and not in the table's order.

Column: medscimonit-25-7272.nxml--Gene_names
Caption: for gene HL, which had lower expression in OSCC tissues compared with normal tissues (**Table 3**)  Validation of seven real hub genes in GSE23558PLAUSERPINE1LAMC2ITGA5TGFBIFSCN1HLF
Genes (7): FSCN1 HLF ITGA5 LAMC2 PLAU SERPINE1 TGFBI
